Paper: PMC4413550
Gene lists read by software from the paper's tables and supplementary files (Rummagene). Names were converted to human gene symbols, whatever the organism studied; row order is not kept.

Column: 13287_2015_Article_31.pdf-3-Name
Genes (5): NANOG, RUNX2, SOX2, POU5F1, GAPDH
